Source: Rummagene, which extracts columns of genes from supplementary tables. Genes are given as human symbols even where the study used another organism, and not in the table's order.

Genes (8): CYP2C19 CYP2C9 CYP4F2 DPYD G6PD SLCO1B1 TPMT VKORC1
Column: fphar-15-1432906.nxml-TABLE_2-Genes

Genes (10): ABCB1 ABCG2 ADRB1 COMT CYP2D6 CYP3A4 CYP3A5 DPYD MTHFR SLCO1B1
Column: fphar-15-1432906.nxml-TABLE_3-Gene

Paper: PMC11462547
